Paper: PMC5391214
Source: Rummagene, which extracts columns of genes from supplementary tables. Genes are given as human symbols even where the study used another organism, and not in the table's order.

Column: dddt-11-1135.nxml--Gene
Caption: Genotypes associated with atorvastatin pharmacokinetics and lipid-lowering responseADH6ALDH2ALDH3A1CBR1CYP1B1CYP2B6CYP2E1CYP4F2CYP4F8CYP4F11CYP11B1CYP11B2CYP19A1EPHX1FMO3CHST10CHST13GSTA3GSTA4NAT2SULT1B1SULT1C2UGT2B4UGT2B15UGT8ABCB1ABCB11ABCB4ABCC1ABCC2ABCG2SLC5A6SLC7A7SLC7A8SLC10A2SLC25A27SLCO1A2SLCO1B1SLCO1B3SLCO3A1SLCO4A1SLCO5A1AHRATP7BCOMTNR1I2PGAP3
Genes (47): ABCB1, ABCB11, ABCB4, ABCC1, ABCC2, ABCG2, ADH6, AHR, ALDH2, ALDH3A1, ATP7B, CBR1, CHST10, CHST13, COMT, CYP11B1, CYP11B2, CYP19A1, CYP1B1, CYP2B6, CYP2E1, CYP4F11, CYP4F2, CYP4F8, EPHX1, FMO3, GSTA3, GSTA4, NAT2, NR1I2, PGAP3, SLC10A2, SLC25A27, SLC5A6, SLC7A7, SLC7A8, SLCO1A2, SLCO1B1, SLCO1B3, SLCO3A1, SLCO4A1, SLCO5A1, SULT1B1, SULT1C2, UGT2B15, UGT2B4, UGT8
